Paper: PMC12469960
Source: Rummagene, which extracts columns of genes from supplementary tables. Genes are given as human symbols even where the study used another organism, and not in the table's order.

Column: ijms-26-08918.nxml-Table_8-Category
Genes (18): IL18, NGF, CX3CR1, IL1A, NTRK1, ITGAM, OPRD1, TAC1, CALCA, TACR1, CD200, TRPA1, TRPV1, IL6, IL2, TNF, OPRK1, CCL2

Column: ijms-26-08918.nxml-Table_10-Gene
Genes (13): NGF, BDNF, CD200, CX3CR1, IL1A, CCL2, IL2, BDKRB1, CALCA, CNR2, ITGAM, IL6, IL18

Column: ijms-26-08918.nxml-Table_10-Gene_1
Genes (11): TNF, TRPV1, TAC1, OPRD1, NTRK1, OPRK1, TRPA1, PTGS1, OPRM1, TACR1, TRPV3
